Paper: PMC9978319
Source: Rummagene, which extracts columns of genes from supplementary tables. Genes are given as human symbols even where the study used another organism, and not in the table's order.

Column: jiac451_supplementary_data.docx-1-Marker
Caption: (PRNT) and the SARS-CoV-2 S-specific T cells by an activation induced marker assay (see **Supplementary Methods**)  Click here for additional data file
Genes (6): TNFRSF9, CD4, TNFRSF4, CD8A, CCR7, CD69

Column: jiac451_supplementary_data.docx-2-Marker
Caption: (PRNT) and the SARS-CoV-2 S-specific T cells by an activation induced marker assay (see **Supplementary Methods**)  Click here for additional data file
Genes (14): CCR10, CASP3, CD38, CD19, CD5, SDC1, CR2, CD27, NT5E, IRF4, NCAM1, MME, FAS, SPN
